Paper: PMC9205095
Gene lists read by software from the paper's tables and supplementary files (Rummagene). Names were converted to human gene symbols, whatever the organism studied; row order is not kept.

Column: 12863_2022_Article_1060.nxml--Name
Caption: by RiboBio Company (Guangzhou, China), and the target gene primers are shown in Table **3**  Primers of the mRNAs used in the data validationCDC34AJUBAPELORPP25METTL14MFSD8UCHL1GNL3LC5H5orf63SLC39R7RPL19
Genes (9): AJUBA, CDC34, GNL3L, METTL14, MFSD8, PELO, RPL19, RPP25, UCHL1

Column: 12863_2022_1060_MOESM4_ESM.xlsx-miR-136-Unnamed_3
Caption: Additional file 4: Supplementary Table 2. RQ data of miR-376c-5p
Genes (10): ACKR2, CENPX, DIO2, DIO3, H1-0, HMX1, HSPB8, MAB21L3, RLN2, UBA7
